Gene lists read by software from the paper's tables and supplementary files (Rummagene). Names were converted to human gene symbols, whatever the organism studied; row order is not kept.

Genes (23): B3GNT5, SLC36A1, PGM2L1, SNX1, ATG5, TTBK2, LTO1, DAB2, DND1, ORM2, PLXNA3, CDADC1, MYO9A, SRPK2, KLHL3, TYSND1, TRAF7, ABCC5, MTHFR, FRY, MEF2D, ARHGEF10L, PVR
Column: pone.0213501.s004.xlsx-S2_Table-Unnamed_2
Caption: immune response, involving neutrophil degranulation, inflammatory response, apoptosis and phagocytosis (Fig 1; S1 and **S2**)  Enrichment analysis for hypo-expressed genes in HRSV group.(XLSX)  Click here for additional data file

Genes (41): DENND4B, TPX2, GUSB, PGRMC2, NPEPL1, ANKRD13D, ZMIZ2, CXCR6, PFDN1, KIF23, CCNB1, RNASEH2A, BTAF1, PDCD1, MED6, CENATAC, PFKP, EFNB1, SUPT20H, CSNK2B, TRAFD1, FEN1, H2AC20, DCST2, TMEM259, APOL1, SLC25A16, H2AC17, PPP2R1B, CD28, B4GALT2, TRIT1, LGALS3BP, EVX1, H1-5, CCNA2, YWHAQ, TSPAN32, TMEM160, IDO1, RNASEH2C
Column: pone.0213501.s006.xlsx-S3Table-Unnamed_1
Caption: MM values (GS and MM values ≥ 0.75; p < 0.01 was considered significant; **S4**)  HGS-hubs in modules highly and positively associated with HRSV group.(XLSX)  Click here for additional data file

Genes (56): TIMM17B, ZFR, KMT2A, ZDHHC8, HAX1, SGF29, ZDHHC24, SLTM, FBXO41, TBC1D9, RCOR1, GTF2B, H3-3A, SLC12A6, TSC1, REEP5, TPPP3, ASCC1, TNFRSF4, BLTP3A, PTAR1, RASSF2, WDFY2, MSRA, HIPK1, FTSJ3, GBE1, SLC16A5, TMEM107, PABIR2, PPP1R16A, IGSF8, SNAPC4, ZNF562, CROCC, CBR4, ADRM1, DYNLRB1, KCNQ1, SLC38A5, EFEMP2, CCDC88A, VHL, PDHX, IFT172, ZNF2, MRPL49, PTGR3, FRY, POP1, CTNNB1, PSMC4, TMEM129, PACS2, STK11IP, CBL
Column: pone.0213501.s007.xlsx-S4Table-Unnamed_1
Caption: (GS and MM values ≥ 0.75; p < 0.01 was considered significant; S4 and **S5**)  HGS-hubs in modules highly and positively associated with HRV group.(XLSX)  Click here for additional data file

Paper: PMC6405118
